Paper: PMC4324976
Source: Rummagene, which extracts columns of genes from supplementary tables. Genes are given as human symbols even where the study used another organism, and not in the table's order.

Column: v1.xml-Table_4-Chromosome
Genes (7): FLNB, LEPR, TNN, ZNF443, GSN, FLT3, MAP4
